Source: Rummagene, which extracts columns of genes from supplementary tables. Genes are given as human symbols even where the study used another organism, and not in the table's order.

Genes (32): IL1B GRIA3 DPP4 CYBB TNFAIP3 PGD PRKAA2 CAV1 HMOX1 ZEB1 ANGPTL7 CXCL2 PLIN2 CAPG FTL FADS2 MMD SLC2A3 TFRC CTSB SCD EGFR NEDD4L DDIT4 NOX4 CDO1 SLC2A1 IDH1 SAT1 ALOX5 NCF2 LURAP1L
Column: DM2022-3379883.nxml--Gene_symbol
Caption: FC > 0.5, we obtained a total of 21 upregulated and 12 downregulated genes (**Table 1**)  The 33 differentially expressed ferroptosis-related genes in atheroma plaque samples compared to healthy samplesDPP4PGDHMOX1IDH1CYBBNEDD4LFTLPLIN2MMDCTSBALOX5TNFAIP3NCF2SLC2A3DDIT4SAT1CAPGIL1BSCDCXCL2TFRCNOX4ZEB1SLC2A1GRIA3CDO1LURAP1LANGPTL7CAV1FADS2EGFRPRKAA2LINC00472

Paper: PMC9663224
